Gene lists read by software from the paper's tables and supplementary files (Rummagene). Names were converted to human gene symbols, whatever the organism studied; row order is not kept.

Genes (18): NNAT, TIGAR, CCN6, GNLY, ZNF683, SLC26A11, SRI, HJV, DCAF12L2, RPGRIP1, RAB6B, FRG2C, CPT1B, ABTB3, EHMT1, GPATCH4, PTCH2, PRM2
Column: jpm-10-00162.nxml--Gene_Symbol
Caption: (10 nodes; p =1.62 × 10−14) were employed to identify the PTGs (Figure 4). **Table 3**  Degree and betweenness centrality measures of 12 different potential target genes (PTGs)UBE2CTBCEDNAJA3PITX2TGIF1TRAIPUCHL1TNNI3TNNT1NRASRAC3EFNA4

Genes (12): RAC3, EFNA4, TRAIP, UBE2C, PITX2, TNNI3, NRAS, TGIF1, TNNT1, UCHL1, TBCE, DNAJA3
Column: jpm-10-00162.nxml--Official_Symbol

Paper: PMC7712139
